Paper: PMC8555535
Gene lists read by software from the paper's tables and supplementary files (Rummagene). Names were converted to human gene symbols, whatever the organism studied; row order is not kept.

Column: KADI_10_1978157.nxml--Chromosome
Caption: RPH3AL in the PreA stage; and CCHCR1, HOXA5, and RPH3AL in the MA stage (**Table 4**)  DMRs obtained from three adipogenesis stages in OD samples0.0002CCHCR1, PSORS1C3BLKCATNSF0.0009RPH3AL0.008HOXA5
Genes (31): ACOXL, ALPK2, ATP8B3, CLU, CTPS1, DCAF6, DDAH1, GNAQ, GPR151, IL17F, IL18RAP, LGI1, LMF1, LRRC70, OR1B1, PLXDC2, PTPRN2, RAB42, RIMS1, RNF182, SDK1, SLC44A4, SMIM3, SRL, ST3GAL2, ST8SIA6, SUFU, THSD7A, ZBTB46, ZFR2, ZMIZ1

Column: KADI_10_1978157.nxml--P_value
Caption: RPH3AL in the PreA stage; and CCHCR1, HOXA5, and RPH3AL in the MA stage (**Table 4**)  DMRs obtained from three adipogenesis stages in OD samples0.0002CCHCR1, PSORS1C3BLKCATNSF0.0009RPH3AL0.008HOXA5
Genes (5): BLK, CAT, HOXA5, NSF, RPH3AL
